Gene lists read by software from the paper's tables and supplementary files (Rummagene). Names were converted to human gene symbols, whatever the organism studied; row order is not kept.

Genes (658): SLAMF1 PGAP3 AMIGO1 FGFR1 PTK7 THY1 TMED4 S1PR4 BAX NCEH1 MIA3 ADAM19 HLA-DQB1 MYO1G CD37 TMIGD2 SLC12A6 SLC15A4 SLC36A4 F2R ACSL4 CD48 NMUR1 DNAJA2 CD3D HACD3 ZMPSTE24 HLA-DRA SERINC3 SLC9A7 IGSF8 HLA-A CD44 PTPRK PACC1 TLR5 MAGT1 PTGER2 L1CAM KIAA0319L RNF149 RFTN1 SLC39A10 ITGA2 MTDH STOM NELL2 MT-CO3 IFNGR1 TSPAN14 S1PR2 ABCG2 TNFRSF9 LAG3 SLC1A5 TMED7 ABCA7 SLC4A2 SLC25A12 TAPBP AFG3L2 FLVCR1 ST6GALNAC6 FAM20B LRRN3 SLC39A6 SLC25A22 CDS2 KLRG1 AP2B1 P2RY10 DCXR PTGFRN SLC23A2 SLC16A1 PIP4K2A M6PR NNT KIT CADM1 GPR132 CD99L2 PIGS CNNM2 RAB2B MAN1A2 CD6 ADCY3 SLC35E1 MELTF TOMM22 SLCO4A1 FLOT2 SLC25A5 FLOT1 ATP1A1 MGAT2 PDCD1 VDAC1 ATP6AP1 VDAC3 HLA-DQB2 CD7 GLIPR1 IL6ST LY9 CD244 SLC44A2 SLC25A3 DERL1 SSR1 ELAPOR1 EMP3 SEMA4D MPZL1 CD27 NUP210 CPNE1 TFRC HLA-DQA1 GOLM2 VNN2 NDUFB3 MFGE8 PHEX MERTK NCR3 CNNM3 RRP12 TMEM165 TMPPE ITGAV HM13 FAS NEO1 DPP4 CD2 CXCR4 GLG1 TNFRSF11A ITGAM GPR68 MPZL2 RAB5C IFNAR2 CD151 SSR3 STT3A ITGA4 DIAPH1 LNPEP SORL1 PLPP1 TMEM179B NOTCH1 FLT3LG SLC30A1 TECR LFNG CPM BTD IL10RB ICAM3 RACK1 ITGA3 TIMM50 CD164 NCSTN SYPL1 TRAM1 CD40 EMC1 TBXA2R STT3B TMEM87A ABCC1 SLC25A1 PSD4 TMX3 AGPAT5 RER1 SLC5A6 ADAM15 EFNB1 ENTPD1 ITPR1 LAX1 RAB5B SLAMF6 SLC9A1 CD8B RHOA LMAN2 PLAUR B4GALT3 TM2D1 HLA-B SLC11A2 GYPC EPHA4 SLC2A3 SFXN1 LETM1 ERGIC3 SEC11A MYADM ICOS SLC25A6 NPTN HLA-C MGAT1 NRCAM ATP5MF VSIR CD38 RAB8A ADAM17 HGSNAT SLC12A7 C1orf159 CD74 HS2ST1 HLA-DRB3 ENTREP3 BST2 KCNA3 CLEC2D AP2A1 MPPE1 CD3E SLC3A2 SLC16A3 EBP SLC4A7 IQGAP1 TMPO MRC2 PTGDR2 TM2D3 TSPAN33 HEG1 EMB LMF2 CD63 TNFSF8 HYAL2 GNG2 KLRC1 CAP1 LTB TSPAN31 SELPLG LMAN1 GPR174 TIGIT TNFRSF4 BMPR2 TMEM245 GALNT1 KLRD1 SLC7A6 CLPTM1 PGAP6 SLC39A14 SEMA4A CD68 FKBP8 LAMP3 MICA CERS2 SLC35B2 TMC8 CD59 LY75 TSPO TMEM181 ICOSLG PIEZO1 ALCAM SLC25A10 JKAMP IL10RA S1PR1 HLA-E ICAM2 PTPRC CD226 JAM2 ATP2A3 GALNT2 ITGA5 CLEC2B CD84 CD70 PTPRCAP EMC7 LSP1 NCLN CD80 EVI2B GIMAP1 ANO9 MAN2A2 SEL1L CD8A LAYN SPINT2 CANT1 TNFRSF1B ESYT2 SUSD1 IL2RG B3GALT6 RAC1 NDUFB5 ARL6IP5 ATP1B1 SPPL2B EHD1 TSPAN3 ITGB1 IL17RA CD86 PEX11B ST6GAL1 NDUFB8 BTLA ADGRG1 SLC43A1 ADGRG5 TAP1 TNFSF14 SEMA4B PRNP HLA-DPA1 LAMP1 P2RY8 B3GNT2 B3GAT3 ERBB3 IL18R1 GPR55 MSN LAIR1 SLCO3A1 CD47 RAB1B HLA-DPB1 TMED2 LPAR5 SEL1L3 LDLR PTPRJ CLIC1 TSPAN13 EFTUD2 NCOR2 TMED9 YIF1B PLXNB2 MT-CO1 RTN4 TOR1AIP1 TTYH3 NPC1 MLEC PLXNA1 ERLIN2 IGFLR1 CD28 STING1 CALHM2 GGT1 ATP7A ACP2 SLC7A1 CYC1 ANO6 STK10 MFSD6 MBOAT7 GOLM1 ADGRE2 SLC25A13 CYSLTR1 CD4 SCARB2 MT-CO2 CNNM4 SLC5A3 ATAD3A TGFBR1 STIM1 SPCS3 GPR15 TM9SF1 GALNT11 CSF1 TRPV2 TMC6 CXCR3 LEMD2 SLC38A1 RELL1 TGFBR3 AP2M1 SIRPG EXTL3 CD40LG BTN3A1 KLRK1 ITGAE SLC43A3 C16orf54 PTGER4 MGAT4A ECE1 VIPR1 HLA-DRB4 SPPL2A TMEM94 ENPP4 ERGIC2 BGN TAP2 LRRC8B SLC12A2 ATP11C ENPP3 IL2RB CHST12 SSR4 JAML IFNAR1 TPST2 PLXNA4 MTCH2 NCKAP1L ITGA6 CD300A RHOG SEC61A1 IL2RA EVI2A CD69 RPSA HCST SLC7A5 SEMA4C TGFB1 CEMIP2 ALG5 PANX1 ATP6V0A2 RPN2 ADA CD83 CD82 IL27RA LRBA ESYT1 SPCS2 TM9SF3 ERAP2 ITGA1 NCR3LG1 CD99 ABCB1 SLC2A1 IL7R ACVR1 LRRC8C SRPRB CRLF2 SDK2 DAD1 APMAP VCAM1 FASN SEC61B SLC29A1 CEACAM1 UBR4 GPR107 ADAM8 SLC25A11 DNAJA1 GPR180 NECTIN3 SLC5A5 SLC6A6 C19orf38 BSG CDC50A CD109 TOMM70 GPR183 CD33 CCDC47 TRAT1 TXNDC15 LGALS1 MOGS TMEM63C ENPP1 TMX1 BTN3A2 RPN1 CD96 SLC38A5 MYORG LRRC8D CCDC51 CADM4 FAM234B CRTAM LAMP2 ATP13A1 NDUFB6 CLDND1 EFNA4 CD58 ERAP1 CANX APBB1IP CD101 RECK CPT1A CD200R1 LRRC59 CD72 SLC27A2 ENG SIGIRR PTGIR ATP1B3 TMX4 SEC63 PTDSS1 ATP2B4 ITGAL SFXN3 SFXN2 TGFBR2 IL12RB1 ICAM1 SLC2A13 SURF4 CD5 ITGB2 SLAMF7 QSOX2 SLC26A6 F11R LMBRD1 RAB27A SSR2 TMED10 SIT1 TMEM43 LTB4R ORAI1 TOR1AIP2 IMMT BPNT2 TNFRSF14 SUSD3 PLXNA3 MR1 BTN3A3 SCAMP3 IL4R DDOST ITGB7 HAVCR2 CD274 TNFRSF18 COX6C MAN2A1 NT5E AMIGO3 SLC26A2 PRMT8 ITGAX ANXA2 CCR4 HLA-F ABCC4 PIGT DPEP2 PLXNC1 NTRK1 TMEM87B RAB8B LRCH4 GPR171 SYNE1 PTPRA TNFRSF1A TMEM106B ATP11B LRRC8A PGRMC2 ERMP1 CD53 DCBLD1 P2RX7 ATP2A2 ELOVL1 GPAA1 GNPTAB HLA-DRB1 ADCY7 CD55 CXCR5 ASPN ST3GAL1 CLPTM1L TMEM33 IGF2R SPTLC1 VDAC2 ACE IGF1R HSD17B12 SACM1L TREML2 CDC42 IL3RA SPN SELL RTN4R PNPLA6 CDCP1 PECAM1 MGST3 JAM3 FAM234A ATL3 LBR EPHA1 MT-ND5 CD3G SPOCK2 GNA13 ADAM10 TSPAN4 CACNA2D2 SLC1A4 TNFRSF25 GIMAP5 HIGD1A HLA-DRB5 SEMA7A SLC46A1 BTN2A1 RRAS2 SUN2
Column: mmc2.xlsx-Combined_Output-Protein_Gene
Caption: Supplemental Table S2

Genes (11): SYPL1 IL7R BTN3A1 LNPEP BTN3A2 CXCR4 P2RY8 SELL SIGIRR NRCAM LY9
Column: mmc2.xlsx-Significantly_Upregulated-Protein_Gene
Caption: Supplemental Table S2

Genes (23): TFRC NTRK1 IL4R SLC1A5 HLA-DQB2 NCEH1 SLC7A1 HAVCR2 FASN CD70 CEACAM1 SLAMF1 HLA-B NOTCH1 QSOX2 CD109 IL18R1 SLC5A6 HLA-DPA1 TNFRSF11A AP2B1 SLC1A4 LSP1
Column: mmc2.xlsx-Significantly_Downregulated-Protein_Gene
Caption: Supplemental Table S2

Genes (1121): PGRMC2 MOGS ITCH SMPD4 AP2A1 MFNG VAPA MEGF8 IGFLR1 SLC35B1 SLC25A13 MAGT1 SLC29A1 F11R ATP11A TCIRG1 NDUFB3 LRBA CD99 LIME1 PON2 TMEM248 COX15 PLAUR SLC2A3 IMMT TBXAS1 LTB GPR84 LPCAT1 LMF2 PNPLA6 B3GALT6 GYPC ADAM19 EPHA4 SPPL2A FGFRL1 EHD1 SDHC DNAJA1 YIF1B CLPTM1L AP2B1 TIMM50 TSPAN3 MT-CO3 ANXA2 TSPAN33 SFXN2 SLC19A2 DPM3 IFNAR2 SEC11C VSIR CD96 SLC25A6 SLC25A32 SLC3A2 CLCN5 STK10 SLC39A8 SCAMP2 PIGN EFR3A MFSD6 NMUR1 TYRO3 MGAT4A SLC25A10 SIRPG NOTCH1 TRAT1 ATP1B1 SEC61B SYNE3 DHCR24 ST3GAL1 FN1 SNAP23 F2R EHD4 ST6GALNAC6 IL12RB1 CFI ABHD16A SEC22B MPDU1 MT-ATP6 ACSL4 SLCO4A1 SEC63 DSG2 TXNDC15 RAB35 HLA-DQA1 VDAC2 COQ8B CD276 CD63 ITM2A DHCR7 INTS2 CD4 HLA-C RRAS2 EFNA4 SDC4 SLC4A8 MGAT1 PDCD1 GLT8D1 EDA2R ERMAP SLC35B2 CHPF2 ATP2A3 IL17RA IFNGR1 MPZL1 TNFRSF14 ADCY9 GPAT4 SNTB1 SEC11A KCNAB2 ITGAL SLC8B1 PECAM1 VDAC3 TMEM101 SEC61A1 ATP13A3 CDIPT TMEM94 ENPP1 TRPM7 PEX11B DPEP2 CNP ENPP4 ITGA1 MRC2 KTN1 DHRS7B FKBP11 SUSD3 NPTN CD46 STX4 PTPRF ATRAID CMTM6 BST2 SLC43A1 SLC38A10 ATP6V0A2 SLC6A8 NEMP1 VDAC1 CKAP4 TMED9 MAN1B1 LRRC59 ENTREP3 TMED1 ZDHHC20 HAVCR2 MYADM STT3B CCR2 IL6ST TMTC4 ATP13A1 CPD COX7C TGFBR3 STOM CD99L2 ERLIN2 ALCAM ESYT2 RNF149 CD38 BTN3A2 NSDHL LRP10 RAB5A CCNY CPM NOTCH2 SLC5A3 FLT3LG CANT1 HLA-DRB3 CD226 RAP1B RRBP1 SEMA7A SPNS1 MTMR1 GALNT6 MMP25 PTGIR SLC25A5 GINM1 YME1L1 ALG1 ITGA6 GOLM2 PIP5K1A CD40LG RAB1B ADA SLC2A1 DDOST RDH11 C16orf54 RAB33A FURIN TLR1 MR1 SLAMF7 SCARB1 F2 RNF167 ATP2B1 NTRK1 NRP1 HLA-DPB1 RHOG MT-ND4 SLC29A2 CLIC1 FASN AUP1 BST1 SLC39A6 KIAA2013 ANO9 LRP1 PLXNB1 ABCA1 GPR132 SERINC1 NCAM1 TNFRSF8 SLC61A1 TMEM9 GNA13 GPR174 KRT1 SLC1A5 C1orf162 INSR TM2D3 ATG9A SLC44A2 SLC26A2 ATP5MK TMPO CCDC51 TNFRSF1A AMIGO2 ABCG2 ACVR1 MSMO1 TMEM200A RTN4R SLC25A17 S1PR2 SLC25A40 GALNT11 PREB CYBA TMEM245 TMEM181 ST3GAL4 SLC30A7 VAMP8 SEMA4D TM9SF2 TMED4 CD37 CD69 PRKAR1A NCEH1 SLC12A4 C3orf18 PCNX3 CD6 CD48 TSPAN5 NCR3LG1 VPS35L GCNT1 ABCB6 ARL6IP5 TMED10 CLCN2 ATP7A PTPRJ SCAMP3 ITPR3 CLCN3 SLC9A7 CLCC1 ADCY3 CD7 TOR1AIP1 RHBDD2 TPCN1 ADGRG1 SIDT1 VNN2 GNG2 TNFSF13B CADM4 MT-CO1 MFAP3 SLC25A24 CD109 LPCAT3 ADGRG5 SLC2A13 NCLN MDGA1 TMEM201 TNFRSF25 PTGDR2 PHEX SFXN1 ALG6 LMBRD1 SLC12A2 FLOT1 RECK UNC45A SLC35A5 SLC31A1 IL18R1 PLP2 IL6R GPR107 PIGK LRRC8B IL4R TSPAN14 TOMM70 GPHRA ATL3 GALNT1 MAN2A1 LRRC32 SLC52A2 CD28 ST6GAL1 GNG5 RER1 ANTXR2 STIM1 P2RX4 JAML FKTN PRSS21 ATP6V0D1 HEG1 RFNG FLOT2 PON1 CD81 TMPRSS11E EVI2A VAMP5 EMB CD3D MBOAT7 CCR4 DLG1 TIGIT ABCC4 RAB28 ADGRE2 LAMP3 MAN2A2 ALG9 SIGLEC12 TGOLN2 PDCD1LG2 VIPR1 B4GALT1 SLC19A1 HLA-E ITGA2 PTGER2 TMEM205 KCNN4 GBP7 HRH4 NDUFB11 TRAF3IP3 IL2RG BTLA APH1A MGAT5 CXCR4 TMEM156 EMC4 CERS2 DIAPH1 SLC20A1 IL12RB2 PIEZO1 LRRC8C RAB18 ICOSLG ELOVL1 SLC25A3 SLC4A2 TPRA1 B4GAT1 TRPV2 PTGDR S1PR4 BTN3A1 CD2 CD3G IL10RA PARL GPR68 LRRC8A MAN1C1 INTS1 BSCL2 APOBR MCAM TNFRSF18 SCRIB ABCB1 CYB561D2 PIK3IP1 CRTAM SCARB2 KCNA3 BMPR1A DAG1 ERMP1 HLA-DPA1 TNFSF4 GXYLT1 TMX3 YIPF4 BAX SLC12A7 ADCY7 HLA-DQB2 EMC1 CSPG5 JAG2 NECTIN3 KLRC1 TMEM33 KIT C1orf159 SLC25A11 PIP4K2A EMC7 HCAR1 LRRN3 HFE IL9R SLC39A7 AP2A2 CD82 SLC1A4 SLC7A11 ATL2 ICAM3 ATRN SEL1L CD55 IL1RAP PIGU ERGIC1 GGT1 TMX4 YIF1A CCR7 GALNT7 RAB19 GLMP SH2D2A RUSF1 TNFSF8 RAC1 RPN2 OXA1L HYAL2 SRGAP2 PLXNC1 ATP2B4 M6PR SPTLC2 SLC37A4 TTYH3 MTFP1 CHST12 LPGAT1 CAP1 TOR1AIP2 FAM174A RAB29 AP2S1 TMEM120A LRFN1 ECE1 KLRG1 FOCAD ITGAX SEMA4A CYSLTR1 UBAC2 STT3A TNFRSF10A CNNM4 PTPRA SLC25A1 IGSF3 LTB4R SLC43A3 COMT CHSY1 BTN3A3 CD200R1 PLXNB2 CIB1 SLCO3A1 RAB8A SIGIRR ATP6V0C CALHM2 TNFSF11 GPR18 ITGB7 ATP11B TMEM9B LRIG1 MGAT2 KLRB1 CD80 RDH10 LRP8 IL2RA IKBIP LPAR5 IGSF8 ABCA7 CDC50A DGCR2 RAB27A GOLM1 PLSCR3 TMEM63A CD74 MANEA TMED2 PIGS CD83 MIMS1 CXADR ATP11C ATAD3A TGFB1 RHBDF2 SELPLG CADM1 TM2D1 BCS1L AMFR AP2M1 DPP4 TSPAN15 TMEM179B S1PR1 LMAN1 JAM2 ADAM22 CANX ERAP1 TMEM214 BTN2A1 PTPRCAP LPAR6 ADAM17 SLC12A6 FADS2 IL2RB PTDSS1 MYOF ABCB7 EBP NDUFB8 SSR1 TREML2 ITGAM ATP8A1 SLC7A5 SLC9A1 TPBGL MAN1A2 EXTL3 MIA3 RPSA ERAP2 MERTK SLC35E1 SPINT2 ICAM2 PRKD2 HRH1 AGPAT3 SLC25A19 ASPN CD53 WNT2B MAN1A1 GPR171 ATP6AP2 SOAT1 TAP2 CYBC1 MCOLN1 GPR87 SLC23A2 RFTN1 TAPBP PDE3B ADAM15 CD244 IGF1R RHOF TMIGD2 GRK6 TOR4A YIPF3 GALNT10 IGF2R SLC7A1 RAP1A NDUFA13 ACSL5 ADAM8 P2RY8 HGSNAT NUP210 APMAP MILR1 PGAP6 CD47 TRAM1 TEX10 BTD PGAP3 RAB8B FAR1 PEX3 MCU SNTB2 IL10RB APBB1IP CD68 CNIH4 VKORC1 MT-CO2 TMEM258 NDUFB6 AFG3L2 SLC26A6 STX11 LETM1 CLDND1 GPR183 YES1 CXCR6 PANX1 ITGB3 MLEC LRCH4 SPPL2B VMP1 KDELR2 TMED7 ICOS ITGAE ZMPSTE24 SV2A SGPL1 APLP2 HIGD1A SLC9A6 FUT8 BSG SYPL1 CLPTM1 DAD1 LAMP2 CD58 TECR SCD ESYT1 SLC39A10 APP KIDINS220 HS2ST1 ERGIC2 EFTUD2 ALG2 TMEM67 TSPO CAMK2D CD9 SORL1 TNFRSF1B GALNT4 SLC9D1 MYORG DEGS1 ITGB1 ELOVL5 SLC7A6 SLC11A2 GPAT3 CXCR3 GPR55 TMPPE SRPRB THY1 TGFBR1 FGFR1 CNNM3 MGST3 IL3RA FAS ATP2C1 XYLT2 TLR2 ATP8B4 CD5 MPZL2 NAPA SSR2 ABHD12 TNF SLAMF1 LFNG SSR3 GALNT2 TNFRSF9 RCE1 TMEM209 ERLIN1 P2RY11 TAP1 GNPTAB ITGB2 PTGFRN NNT ACP2 NT5E IL15RA ABCD3 SLC27A2 ABCC1 GDE1 CALCRL GALNT3 SSR4 SLC33A1 TMEM126A GAPVD1 PLXNA1 TMEM237 FLVCR1 ITGAV ALG3 TMEM167A NOMO1 CSF2RB TMEM62 HLA-DMB TMEM222 NDST2 SLC30A1 CD164 ABCC5 ICAM5 TMEM87A PIGG SFXN3 ENPP3 GDPD5 SIT1 EFCAB14 CYC1 SLC5A6 ALG5 EFHD2 TANGO6 SUSD1 SEL1L3 NCSTN TFRC TNFRSF4 PTPRK HACL2 SLC20A2 NPC1 PSD4 SLC9A9 FAM20B CSGALNACT2 SURF4 FDFT1 RELT FAM234B SPCS3 SUN2 REEP5 L1CAM MCOLN2 P2RX7 FCMR NDC1 SLC12A9 NRROS SELENOI SEMA4C GGH TXNDC11 DERL1 CEPT1 CLEC2D ELAPOR1 TPST2 AGPAT5 MPC2 CERS6 TMEM106C GIMAP5 NCKAP1L TSPAN31 CD33 RTN4 GLG1 ERN1 TNFSF14 EMP3 MYO1G SLC38A5 CCDC47 PGAM5 MBTPS2 TMCO1 SLC38A1 RALB TNFRSF11A SLC15A4 MPV17 TMEM25 FAM162A ATP2A2 SLC4A7 MFGE8 DCBLD1 RAB2B CD247 TM9SF1 PTPRC EMD F2RL3 ACSL3 TOMM22 NCR3 CDS2 CD151 PIGT SLCO4C1 SLC6A6 BPNT2 ATP1B3 SLC16A1 GIMAP1 KIR2DL5A TMC6 EVI2B TMEM43 LAG3 DERL2 LMBRD2 ADAM9 GLIPR1 JKAMP HLA-F CD40 TMEM154 SLC39A14 LAX1 CD72 SLC25A22 SLC25A20 GPAA1 ITGA5 LMAN2 CERS5 IL17RB STING1 HBEGF CD200 SDK2 SPN MSN HACD3 RGS19 GOLPH3 DISP1 PLXNA3 KDELR1 ST8SIA4 PRRT3 LRFN4 PACC1 ITGB5 SLC75A1 EDEM1 ORAI1 HLA-B FAM234A NTRK2 SEMA4B CLEC2B IL7R ATP1A1 ADAM10 SACM1L CLEC12A CD3E COX6C RRP12 DCXR LEMD2 QSOX2 NDUFB5 PODXL SPTLC1 PTTG1IP STIMATE IQGAP1 CEACAM1 HLA-DRB1 ITM2B SERINC3 CDKAL1 IL27RA ITPR1 ITGA4 KIAA0319L SIDT2 EMC10 MTX1 XXYLT1 CISD2 ANPEP B3GAT3 ORMDL3 CD300A TM9SF3 CD86 RAB5C TM9SF4 SLC16A3 GPR108 CD101 PODXL2 RPN1 LRRC8D MUC1 MICA OPA1 CSF1 CDCP1 CHST11 ICAM1 SLC5A5 SEC62 PGRMC1 UQCRFS1 P2RY10 FCGRT CDC42 CD59 PPP1R16B UNC50 CIP2A UBR4 HSD17B12 RELL1 LBR LGALS1 RHOT2 HCLS1 LEMD3 NCOR2 TMEM165 SPCS2 SPOCK2 LY75 UXS1 NRP2 NECTIN1 LRIG2 TMEM256 ZFPL1 PTGER4 LAIR1 GPR15 HLA-A CLN6 SLC38A2 HACD2 TMX2 VLDLR ANO6 SLC25A12 TMX1 NEO1 HLA-DRA MTDH PLPP1 ATP6AP1 CD27 ASPH CRLF2 ZDHHC5 BMPR2 MEGF9 PTK7 CYB5B ENG ATP5MF IFNAR1 CASD1 HLA-DQB1 ALOX5AP CD70 PRNP PVR MGAT4B KLRD1 PDCD6 PTCH1 CLASP1 CPT1A CEMIP2 B3GNT2 SLAMF6 INTS5 BCAP31 NAGPA ENTPD1 HM13 ITGA3 CD8A LAMP1 CD44 PTGIS KLRK1 C19orf38 TMEM87B ZDHHC18 SORT1 PLD3 TMC8 C1GALT1 LNPEP MAOA B4GALT3 CD84 SLC36A4 LDLR VTN MTCH2 SELL NOMO2 LAYN SPCS1 FUT7 TSPAN4 FKBP8 CD274 SLC46A1 SLC44A1 DNAJA2 MELTF EFNB1 RACK1 TMEM106B LSP1 ADGRA3 LPCAT4 CNNM2 GPR180 HLA-DRB5 TGFBR2 MPPE1 TSPAN13 CD320 LY9 ITFG1 ERGIC3 ITPR2 SFXN4
Column: mmc4.xlsx-Combined_Output-Protein_Gene
Caption: Supplemental Table S4

Genes (306): AP2A2 HM13 IGF2R CDC42 B3GNT2 ELAPOR1 CD164 STT3B B3GALT6 SCARB2 TMEM167A VDAC3 MTDH SEC11A GALNT1 LRRC59 PIGT FKBP11 KIAA0319L LMAN1 CERS2 INSR M6PR RDH11 LEMD2 TM9SF1 ATP6V0A2 TM9SF2 NDUFB11 SEL1L UQCRFS1 RRAS2 ALOX5AP TMED9 QSOX2 TMX1 MANEA TMED7 SLC2A3 MYO1G GDE1 ZFPL1 SLC30A7 TMEM87A SUN2 LFNG ALG9 SCAMP3 RAB1B TMEM87B MT-CO1 B4GALT1 EMC1 ABCB6 MAGT1 ZMPSTE24 PTPRF EMC10 SLC9D1 PIGG SLC16A3 TMEM258 TXNDC11 TBXAS1 ENPP4 CASD1 TMEM43 ERMP1 SLC39A7 CD74 LAMP2 IQGAP1 TRAF3IP3 GNA13 PODXL P2RX4 VAPA FAM174A ABHD12 LIME1 RAB2B MAN1A1 ERAP1 RAB8B SLC43A3 CEMIP2 CCDC47 CLEC12A NDUFB8 TMX4 LSP1 MBTPS2 NCEH1 ZDHHC18 COMT GOLM2 PREB P2RY11 MGAT2 TPST2 ACP2 COX6C CKAP4 MT-CO2 BSCL2 CD68 CHST12 TMEM201 SLC15A4 GLMP ST3GAL4 SYPL1 SEC22B TAPBP PIGK ZDHHC20 PTTG1IP SEL1L3 RPN2 FDFT1 EMD MAN1C1 MAN2A2 ANXA2 CD72 GLT8D1 MGAT4A CLEC2B GNPTAB ATP13A1 TAP1 TGFB1 RAB27A MPZL2 ITGA5 MLEC SPCS2 TOR1AIP2 MGAT1 HLA-DMB CLPTM1 NMUR1 CSGALNACT2 TMED4 ST6GALNAC6 DAD1 PIGU VLDLR CLIC1 SDK2 FAM234B CHSY1 ERAP2 LAYN CANT1 EFTUD2 LAMP3 GIMAP5 ATP6AP1 TGOLN2 MAN1B1 TSPAN13 PIGS TMEM181 FLOT2 ERGIC3 SACM1L NDUFB6 ST6GAL1 FAM162A SCAMP2 C1GALT1 TEX10 KIAA2013 NSDHL HS2ST1 TMEM63A TMEM245 DDOST GOLM1 PGRMC1 TMX3 TM9SF3 MSMO1 APOBR ATP6AP2 SSR1 IMMT ST8SIA4 TSPAN3 TMED2 IKBIP SYNE3 TXNDC15 SPCS1 YES1 CD247 SPTLC2 REEP5 TCIRG1 SLC2A1 LRP1 COX15 ERGIC2 NUP210 LETM1 VDAC1 CPD MIA3 MSN JAM2 SPOCK2 TMED1 OPA1 DPEP2 SIDT1 TMEM179B RAB8A ST3GAL1 SLC6A8 PSD4 XXYLT1 ATG9A CYC1 CANX AP2S1 MAN1A2 LMBRD1 GNG2 SLC27A2 LMAN2 NNT GALNT3 RAP1A GALNT6 NPC1 SCRIB SOAT1 SLC37A4 SLC35A5 PGRMC2 GXYLT1 GPR107 KTN1 DEGS1 SEC63 VDAC2 TOR1AIP1 SORL1 GALNT2 FLOT1 MGST3 RAB5C RTN4 GALNT7 FKTN FKBP8 MYADM SNAP23 TOMM70 BCAP31 TSPAN31 STIM1 ERN1 B4GALT3 FAM20B MTCH2 SPCS3 HACL2 SSR2 AP2A1 NOMO2 CYB5B GLG1 B3GAT3 STT3A TMED10 GALNT11 STX4 AP2B1 GPR180 NTRK2 RAB35 MAN2A1 PON2 RPN1 EMC7 ERLIN1 LAMP1 MOGS SLC2A13 BPNT2 ESYT1 TMPO PTGIS MAOA FUT8 GGH PIP4K2A APMAP PTK7 SDHC UXS1 ABCB7 MT-CO3 XYLT2
Column: mmc4.xlsx-Significantly_Upregulated-Protein_Gene
Caption: Supplemental Table S4

Genes (202): PTGDR2 SLC39A14 SLC20A1 TMEM94 CAP1 IL10RB SDC4 KLRK1 IL10RA ADA GPR55 HLA-E SLC1A4 CD80 ABCA7 SLC52A2 ABCG2 LRRC8B TMEM154 BTN3A2 FLT3LG IL17RB HLA-DRA GLIPR1 ITGB7 LAIR1 BMPR2 TNFSF8 CD101 ATP13A3 MMP25 ZDHHC5 CD40LG TNFRSF14 ATP1B1 CLEC2D SEMA4D SLC38A5 SLC7A11 CD38 CD84 NECTIN3 IL6ST RELL1 TGFBR2 PTGER4 SUSD1 YME1L1 HLA-DRB1 BTN2A1 TMEM33 IFNAR2 LPAR6 ITM2A EHD1 HEG1 ITGA3 ENPP3 CD58 HLA-DRB5 ADAM15 RACK1 DCBLD1 ADGRA3 SMPD4 CDCP1 CD99L2 CSF1 ANTXR2 DAG1 CD83 HLA-DQB1 SLC7A6 PTPRK SEMA7A SLC30A1 KCNA3 PACC1 SLC3A2 SLC19A1 CRLF2 LRIG1 LDLR SLC19A2 PTPRC HLA-DQB2 TNFRSF18 HLA-C SLAMF7 CIP2A SLC39A10 FAS ENPP1 SLC6A6 IL6R CD4 TMEM237 CCR2 PTGIR IL12RB1 AMIGO2 SPN SLC23A2 HLA-DQA1 UNC50 HLA-DPA1 TGFBR3 HLA-DPB1 CD48 SLC12A2 MERTK DNAJA2 ADAM19 IL18R1 MICA AUP1 PTPRJ SLC7A1 CYSLTR1 S1PR1 CYBA ADCY3 CD6 ITGA1 NOTCH1 PTPRCAP IL12RB2 SLC26A2 PRNP UBAC2 UBR4 IL7R LRP8 HLA-DRB3 SLAMF1 IL4R HLA-A CD320 CD8A SH2D2A CD2 RNF149 TSPAN33 ABCB1 CNNM3 NOTCH2 EFNB1 EVI2B FGFR1 ITGA4 CXCR6 GPR174 ADCY7 LAX1 SLC25A17 SLC4A2 IL27RA DNAJA1 EVI2A TIGIT ITM2B P2RY10 GPR183 RRP12 TFRC PLXNB2 SLC7A5 ACVR1 MILR1 ITGA2 SLC5A6 LGALS1 SEMA4A NEO1 IL3RA INTS1 DIAPH1 IGFLR1 SLC9A1 S1PR4 SLC12A7 KCNN4 FADS2 TNF CD28 EFHD2 ABCD3 UNC45A BTLA ABCC4 SLCO3A1 TRPV2 PDCD6 SLC20A2 GPR15 SELL TMEM209 EHD4 CD70 C16orf54 JAML CD86
Column: mmc4.xlsx-Significantly_Downregulated-Protein_Gene
Caption: Supplemental Table S4

Genes (650): SFXN4 STX11 RER1 PIP4K2A HLA-B SLC43A1 MFGE8 TRAF3 BTN3A1 CPNE1 SEC22B SLC29A1 PTPRK TGFB1 VDAC1 CD44 GPC1 NAPA IL10RB CYSLTR1 SLC15A4 SLC12A6 SFXN1 SLC7A6 CD8A VNN2 S1PR2 HLA-DRA MAN2A1 INSR LMAN1 ACP2 GNG2 TTYH3 EMC7 TMED9 SEMA4D LRIG1 DPP4 EMB PTGER2 PGAP6 BSG ITGA5 GYPC GGH PGRMC1 CD37 CDIPT UNC45A ATP7A ATP2A2 NDUFB8 SIT1 SLC20A2 C1orf159 FLOT2 TOR1AIP1 SLC1A4 ABCB1 MCAM IFNGR1 SLC39A10 CD53 IL6R KCNA3 SPTLC1 MT-CO2 MAGT1 SLC20A1 PTPRCAP NEO1 SLC12A9 SPPL2B IL2RB ABCA1 SV2A AGPAT5 ATP1A1 THY1 IL17RB XPR1 SLAMF7 SLC7A11 LRP10 JAM2 FLVCR1 TMEM273 SEMA4A HEG1 ADCY7 SLC38A1 RHOF ABCC5 STT3A NNT TXNDC15 SEMA4B B3GAT3 PTPRA CD86 ATP1B1 CD47 ITGB7 TNFRSF14 TSPAN13 CAMK2D BPNT2 LRCH4 CPM CD300A PIEZO1 IL12RB2 GPR68 MPZL1 HLA-DPB1 RACK1 CANX MTCH2 ITGB2 CDCP1 CCDC51 EVI2A MMP25 ELOVL1 C1orf162 HLA-C FAS CD33 IL3RA TNFRSF11A TSPAN3 ABCC4 KIDINS220 IL17RA ESYT2 ORAI1 CD55 SLC52A2 TMEM165 RRAS2 S1PR1 LDLR SLC9A7 SCAMP3 GIMAP1 MAN2A2 CPT1A GPR180 UBR4 CNNM2 CD82 COMT PECAM1 ATP2B4 CEMIP2 NOTCH2 TMEM87B SPPL2A ACVR1 CDC50A EVI2B EPHA4 LAMP3 SLC1A5 GPR55 CYBB LRP5 BTLA TFRC PLPP1 PGAM5 SEL1L SLC25A6 SLC30A1 VAMP5 CD2 SYPL1 IL18R1 TMEM237 S1PR4 SLC4A2 ERGIC2 LAIR1 NPTN LRRC8A HM13 EFTUD2 TRPV2 CLPTM1 LTB LY75 TMEM67 IL12RB1 HLA-DRB1 SNAP23 BAX HYAL2 ADAM8 PTK7 SORL1 CLEC2D CRLF2 ENG SEMA7A CD38 ABCA7 CD99L2 ITGAM ATP6V0A2 STK10 TNFRSF18 RAB1B ATP1B3 EMP3 SUSD3 BTN2A1 RECK LPAR6 IL7R DCBLD1 ANO9 LIME1 ATP6AP1 SSR3 PLXNB2 IQGAP1 SLC23A2 MBOAT7 TMC8 HAVCR2 JKAMP IFNAR1 ANPEP ESYT1 ICAM1 ALCAM HSD17B12 DNAJA2 SLC6A6 PDCD1 IGFLR1 MGAT1 PTPRJ ABCC1 B4GALT3 RPN1 FAM234B CSPG5 FLT3LG SLC16A1 SLC39A8 EPHB1 MICA CD226 TAP1 SLC2A1 RFTN1 ZDHHC5 CCR4 UQCRFS1 BST2 MAN1A1 TMED7 YES1 ITCH HS2ST1 TMPO TAPBP ITGAL TOMM22 ERGIC3 LRRC8B CD5 KLRK1 TNFSF14 SEC61B CD27 CD40 GLIPR1 EFR3A ITGA2 GALNT7 ADAM10 PANX1 LRRC59 DERL1 PTGER4 LAX1 ANTXR2 IL2RG TREML2 SLC25A22 DAG1 TNFRSF10A SLC44A1 VSIR GPR183 AP2A2 TMIGD2 IGSF8 NOTCH1 LMF2 SLCO4A1 GPR171 BTN3A2 SLC26A2 IGSF3 LAMP1 KLRB1 TGFBR2 NCAM1 DIAPH1 SLC12A4 HLA-DPA1 EHD4 GIMAP5 SSR2 IL4R SLC25A12 SRGAP2 ERAP1 GALNT2 PACC1 TNFRSF4 SPOCK2 PTGIR CAP1 ATP2A3 STIM1 CD83 ICAM3 LRRC32 GALNT1 EMC1 CADM1 LMBRD2 KLRG1 SIGIRR SELL RAB8A SLC19A1 CD58 TGFBR1 IL1RAP PNPLA6 TECR MFSD6 SLC26A6 DHCR7 CD200R1 CLIC1 ITGAE PLXNA1 FGFRL1 RPN2 AP2A1 PHEX SLC25A1 ERLIN2 PIGU SLC35E1 GPR15 SSR4 ATP11B CLPTM1L SLC9A1 IL27RA ADAM9 HLA-DRB3 NCR3 ACSL4 ENPP1 ARL6IP5 AP2B1 TMEM248 TOMM70 SCARB1 CD63 MGAT2 ENTPD1 MPZL2 CXCR3 SCARB2 ENPP4 SLC7A5 GOLM2 LMAN2 MYO1G MOGS SLC25A20 SLC5A5 CCDC47 SLC36A4 FKBP8 IGF2R ABCD3 SLC25A10 RAB35 SUN2 EFNB1 CDS2 CYB5B CD80 SLC7A1 BTN3A3 IGF1R SLC12A7 SEMA4C VDAC3 PVR SSR1 TGFBR3 SLC3A2 TM2D3 SLC4A7 PTPRC ABCG2 CD48 MSN CEACAM1 SURF4 RAB27A LMBRD1 ADAM19 PIK3IP1 CYBC1 TIGIT RAB29 CD28 STOM CYC1 SELPLG HLA-DQB2 SLC5A6 ATP13A3 TMED4 LSP1 CD6 TNFSF11 VDAC2 IL2RA M6PR PI16 P2RY8 TSPAN14 CYBA FLOT1 SYNE3 CMTM6 ITGAV SLC25A3 LAMP2 P2RX7 CD4 CXADR TMC6 NRP1 TMEM181 ICOSLG MR1 DNAJA1 FCER2 TSPAN15 SLC39A14 SPCS3 SLC16A3 CSF1 TSPAN4 GPR174 SLAMF1 C16orf54 RNF149 ITGAX SLC9A6 CD101 CCR7 NECTIN3 F11R ZDHHC20 LBR HLA-DQB1 TRAT1 ADAM15 CTLA4 GNA13 P2RX4 ERAP2 FAM234A ANO6 ADAM17 FASN TM9SF3 SLC45A4 TNFRSF1B RPSA PTDSS1 LGALS1 TMED2 SLC2A3 HLA-E TNFSF4 PLAUR NCOR2 CD276 RHOG CD109 TNFRSF9 TNFRSF8 TMED10 GPR107 SLC25A11 SLAMF6 SLC2A13 CNNM4 ITGA3 LAG3 PTGFRN RAB5C IMMT CD69 CD99 SPINT2 PTGDR2 CD96 CD3E ATP11C ATP2B1 SLC11A2 NCLN CD7 ICOS TMX3 SLC39A6 IFNAR2 HLA-DMB ATAD3A SLC5A3 SLC46A1 MPDU1 LETM1 PTPRF ITGB1 PLP2 SLC43A3 GLG1 MELTF CD81 DDOST HCLS1 ADCY3 SIGLEC12 F2R RAC1 NCKAP1L SPN TYRO3 CCR6 CD3D B3GNT2 TAP2 NECTIN1 STT3B SRPRB P2RY11 CD84 BLTP1 TEX10 IL1R2 ITGA6 IL1R1 JAML ADA CDC42 SLCO3A1 ECE1 CD151 CD59 CD274 CXCR4 EFNA4 SLC25A40 P2RY10 CD46 PSD4 SLC44A2 SEC61A1 SLC25A5 NRP2 ITGA1 TMEM87A HLA-A SLC38A5 SUSD1 RGS19 KCNN4 CD70 SLC35B2 GGT1 TMEM154 IL10RA APMAP PRNP MYORG EHD1 SIRPG TNFRSF25 DGCR2 TMEM33 PIGT TMEM94 TSPAN33 LNPEP SCRIB L1CAM RAP1A LRRC8D AP2M1 MRC2 EDA2R LRRC8C PLXNC1 NCSTN SDC4 ATRN COX6C HACD3 CD40LG SPCS2 NUP210 SLC38A2 LY9 HLA-DQA1 IL6ST RTN4 TMEM106B LRP8 ICAM2 SLC12A2 NT5E CLDND1 HLA-F CD74 CNNM3 TM2D1 CD3G ITGA4 ANXA2 RELL1 STING1
Column: mmc5.xlsx-Combined_Output-Protein_Gene
Caption: Supplemental Table S5

Paper: PMC9006863 (part 1 of 2)
